Paper: PMC8044133 (part 3 of 9)
Gene lists read by software from the paper's tables and supplementary files (Rummagene). Names were converted to human gene symbols, whatever the organism studied; row order is not kept.

Column: 41467_2021_22368_MOESM4_ESM.xlsx-MES-Differentially_expressed_genes_in_MES
Caption: snRNA-seq and snATAC-seq were performed on five healthy adult kidney samples (Fig. **1**)  Supplementary Data 1
Genes (720): A2M, ABCA5, ABHD2, ABLIM1, ABTB2, ABTB3, ACOT11, ACSF2, ACSL4, ACSM2A, ACSM2B, ACTA2, ACTN1, ADAMTS16, ADAMTS6, ADARB1, ADCY3, ADCY5, ADGRB3, ADGRL3, ADIRF, ADRA1A, AFDN, AFF3, AFM, AGAP1, AGBL4, AGTR1, AGXT2, AK3, AKAP12, AKAP6, AKT3, ALDH1L1, ANGPT2, ANK3, ANKRD44, ANO1, ANO3, ANO6, ANTXR1, APBB2, ARHGAP10, ARHGAP17, ARHGAP24, ARHGAP26, ARHGAP29, ARHGAP42, ARHGAP6, ARHGEF17, ARHGEF28, ARHGEF3, ARHGEF38, ARHGEF7, ARID5B, ARL15, ASCC3, ASS1, ATOSA, ATP10A, ATP11C, ATP1A1, ATP1B1, ATP1B3, ATP2B4, ATP6V0A4, AUH, AUTS2, BACE2, BBOX1, BCKDHB, BCL6, BHMT2, BICC1, BICDL1, BLNK, BMPR1B, BMPR2, BNC2, CA10, CA12, CACNA1C, CACNA1D, CACNA2D1, CACNA2D3, CACNB2, CACNB4, CACUL1, CADM1, CADPS2, CALD1, CAMK1D, CAMK2D, CAP2, CARMIL1, CASR, CBLB, CCDC148, CCDC178, CCDC198, CCDC30, CCN4, CCSER1, CD46, CDC42BPA, CDH13, CDH16, CDKL1, CDS2, CECR2, CEP85L, CFAP70, CGNL1, CLASP2, CLCN5, CLCNKB, CLDN10, CLIC4, CLMN, CMYA5, CNNM2, CNTN1, CNTN3, CNTN5, CNTNAP3B, COBL, COBLL1, COL12A1, COL21A1, COL23A1, COL25A1, COL4A2, COL4A3, COL4A4, COL5A2, CPEB4, CPED1, CPM, CPSF6, CRIM1, CRISPLD2, CRYBG1, CRYL1, CSPG4, CSRP2, CTNNA3, CUBN, CYFIP2, CYP3A5, CYRIB, DAAM2, DACH1, DAPK1, DAPK2, DCC, DCDC2, DDAH1, DEFB1, DENND3, DEPTOR, DGKB, DGKG, DGKH, DHFR, DIAPH2, DIP2C, DLC1, DLGAP1, DMD, DMGDH, DNAH14, DNAH7, DOCK10, DOCK8, DPP6, DPYD, DSCAML1, DSTN, DTNA, DUSP1, DYNC2H1, EBF1, EBNA1BP2, EDIL3, EDNRA, EFNA5, EGF, ELL2, ELN, ELOVL5, EMCN, ENAH, ENG, ENOSF1, ENOX1, ENPEP, EPAS1, EPB41L1, EPB41L2, EPB41L3, EPB41L4A, EPS8, ERBB4, ERG, ERRFI1, ESRRB, ESRRG, ETS1, EVA1C, EXT1, EYA4, FAAH2, FAM171A1, FARP1, FBXL7, FBXO21, FCHSD2, FER, FGF13, FGGY, FHIP1A, FHIT, FHL5, FHOD3, FIGN, FILIP1, FILIP1L, FKBP5, FLNA, FLNB, FMN1, FMNL2, FN1, FNDC3A, FOS, FOXN2, FOXO1, FOXO3, FRAS1, FREM1, FREM2, FRMD4A, FRY, FRYL, FSTL1, FTCD, GAB1, GALNT14, GALNT18, GCNT2, GHR, GJA5, GLCCI1, GLDC, GLIS3, GNAS, GNGT1, GOLGA4, GPAT3, GPC5, GPC6, GPHN, GPX3, GRAMD1B, GRB14, GRIA2, GRID2, GRIK2, GRIP1, GRK5, GTF2IRD1, HDAC9, HEYL, HIBADH, HIF1A, HIP1, HIPK2, HPN, HPSE2, HS3ST3A1, HS6ST2, HS6ST3, HSD11B2, HSD17B4, ICA1, IGF1R, IGFBP4, IGFBP7, IL1RAPL1, INPP4B, INPP5A, IPCEF1, IQGAP2, IRAG1, ISYNA1, ITGA1, ITGA11, ITGA6, ITGA7, ITGA8, ITGB8, ITPR2, IVNS1ABP, JAG1, JAK2, JPH2, KALRN, KANK1, KATNAL2, KAZN, KCNAB1, KCNB1, KCNE4, KCNIP4, KCNJ15, KCNJ16, KCNJ3, KCNMA1, KCNQ1, KCNQ5, KCNT2, KCTD1, KIAA1217, KIAA1958, KIF12, KIF13A, KIFC3, KIRREL1, KLF12, KLHL13, KLHL3, KNG1, LAMA2, LAMB1, LBH, LDB3, LDLRAD4, LGR4, LGR6, LHFPL6, LIMA1, LIMCH1, LLGL2, LMO3, LMO7, LMOD1, LNX1, LPP, LRBA, LRMDA, LRP1B, LRP2, LRRK2, LTBP1, LYPLAL1, MAGI1, MAGI2, MAGI3, MAML3, MAN1A1, MAP2, MAP3K20, MAP3K5, MAP4K4, MAP7, MAST4, MBNL1, MCAM, MCF2, MCF2L, MDGA2, MEF2C, MEIS1, MEIS2, MFGE8, MFHAS1, MIA2, MICAL2, MICU3, MIOX, MITF, MKLN1, MME, MPC1, MPPED2, MRTFA, MSRB3, MT1E, MT2A, MTR, MYH11, MYO10, MYO1D, MYO1E, MYO3B, MYO6, MYO9A, MYOCD, MYOM1, MYOM2, NAA35, NAALADL2, NALF1, NBEA, NBEAL1, NCALD, NCKAP5, NCOA7, NDRG1, NEBL, NEDD4L, NELL1, NEO1, NEXN, NFASC, NFE2L2, NFIA, NFKBIZ, NIBAN1, NINL, NIPAL2, NLGN1, NOS1AP, NOTCH2, NOTCH3, NOX4, NR3C1, NR3C2, NR4A1, NR6A1, NRCAM, NRGN, NRP1, NRXN3, NTM, NTRK2, NTRK3, NUAK1, NUDT4, NXN, OPCML, OSBPL3, OSMR, OXR1, P3H2, PACRG, PACSIN2, PAH, PALLD, PAM, PAQR5, PARM1, PATJ, PAX2, PAX8, PCCA, PCDH9, PCLO, PCSK5, PDE10A, PDE3A, PDE4D, PDE5A, PDE7A, PDE7B, PDGFC, PDGFRB, PDK4, PDLIM5, PDS5B, PDZD2, PDZRN3, PDZRN4, PGCKA1, PGM5, PHACTR1, PHTF2, PICALM, PIEZO2, PIK3C2G, PIK3R1, PIP4K2A, PIP5K1B, PITPNC1, PKD2, PKHD1, PKP4, PLCE1, PLCG2, PLCL1, PLD1, PLEKHA5, PLEKHA6, PLEKHA7, PLPPR1, PLS3, PLXDC2, PPARA, PPARG, PPARGC1A, PPP1CB, PPP1R12A, PPP1R12B, PPP1R9A, PPP2R3A, PPP3CA, PRKAA2, PRKAG2, PRKCA, PRKG1, PRKN, PRLR, PRODH2, PRR16, PSD3, PTBP3, PTEN, PTGER3, PTH1R, PTH2R, PTPN12, PTPN4, PTPN9, PTPRD, PTPRG, PTPRJ, PTPRK, PTPRM, QTMAN, RAB11FIP3, RAB3IP, RALGPS1, RALGPS2, RALYL, RAPGEF2, RAPGEF4, RAPGEF5, RAPH1, RARB, RASAL2, RBBP8, RBFOX1, RBFOX2, RBM20, RBM47, RBMS1, RBMS3, RBPMS, RCAN2, RFTN1, RGS6, RHOB, RHOBTB3, RIC1, RNF144A, RNF152, RNF180, RNPC3, ROBO1, ROBO2, ROCK1, ROCK2, ROR1, RP1, RPS6KA5, RUNX1T1, SAMD12, SAMD3, SAMD5, SASH1, SAT1, SCD5, SCIN, SCN2A, SCNN1A, SCTR, SDK1, SESN1, SGPP2, SH3RF3, SHANK2, SHROOM3, SHROOM4, SIM1, SIPA1L2, SIPA1L3, SKAP1, SLC12A1, SLC12A2, SLC12A3, SLC13A1, SLC13A3, SLC16A10, SLC16A12, SLC16A9, SLC17A1, SLC22A6, SLC2A9, SLC35F1, SLC38A2, SLC3A1, SLC43A2, SLC4A4, SLC5A12, SLC6A13, SLC7A2, SLC8A1, SLCO3A1, SLIT2, SLIT3, SNAP25, SNED1, SNX29, SORBS1, SORCS1, SORT1, SOX13, SOX5, SPAG16, SPARCL1, SPECC1, SSBP2, SSBP3, SSH2, ST6GALNAC3, STAC, STARD9, STK32B, STK33, STOX2, STPG2, SULT1C2, SVIL, SYNE1, SYNPO2, SYT1, TACC1, TANC2, TBC1D1, TBC1D14, TBC1D4, TBC1D9, TBL1X, TBX2, TCF4, TCF7L1, TFCP2L1, THSD7A, TIMP3, TINAG, TINAGL1, TIPARP, TLE1, TLE4, TLN2, TMEM117, TMEM131L, TMEM232, TMEM52B, TMEM72, TMPRSS2, TMTC1, TMTC2, TNS1, TOX, TOX3, TPD52, TPM1, TPM2, TPM4, TRABD2B, TRERF1, TRHDE, TRIM2, TRIO, TRPC4, TRPM3, TRPM7, TSC22D1, TSC22D2, TSC22D3, TSGA10, TTC28, TTLL7, UBA2, UGGT2, UGT2B7, UGT8, ULK4, UMOD, UNC5C, USP25, USP53, UTRN, VAV3, VCL, VEPH1, WDR72, WFDC1, WNK1, WNK2, WNK4, WTIP, WWC1, WWOX, WWP1, XKR6, ZBTB16, ZBTB46, ZBTB7C, ZEB1, ZEB2, ZFAND5, ZFHX3, ZFP36, ZFP36L1, ZFPM2, ZHX3, ZMAT1, ZNF423

Column: 41467_2021_22368_MOESM4_ESM.xlsx-FIB-Differentially_expressed_genes_in_FIB
Caption: snRNA-seq and snATAC-seq were performed on five healthy adult kidney samples (Fig. **1**)  Supplementary Data 1
Genes (696): A2M, ABCA5, ABCA6, ABCA8, ABCA9, ABCC9, ABI3BP, ABLIM1, ABTB3, ACACB, ACOT11, ACSF2, ACSL4, ACSM2A, ACSM2B, ACSS3, ACTA2, ACTN1, ADAMTS16, ADAMTS17, ADAMTS3, ADAMTSL1, ADAMTSL2, ADAMTSL3, ADARB1, ADH1B, AEBP1, AFF3, AFM, AGBL4, AGXT2, AHNAK, AIG1, AK3, AKAP12, AKAP13, AKT3, ALDH1L1, ANK3, ANKRD36, ANKRD36C, ANKS1B, ANO10, ANO6, ANTXR1, ANTXR2, ANXA1, AOPEP, AOX1, AR, ARGLU1, ARHGAP10, ARHGAP18, ARHGAP24, ARHGAP42, ARHGAP6, ARHGEF26, ARHGEF38, ARL15, ASAP1, ASS1, ATF3, ATOSA, ATP10D, ATP1A1, ATP1B1, ATP6V0A4, ATRNL1, AUTS2, B4GALT1, BBOX1, BCL6, BICDL1, BLNK, BMPR2, BNC2, BOC, C1S, C1orf21, C7, CA10, CA12, CACHD1, CACNA1C, CACNA1D, CACNB4, CADM1, CADPS2, CALD1, CAMK1D, CASR, CBLB, CCDC148, CCDC178, CCDC198, CCDC80, CCN1, CCN2, CCNH, CCSER1, CD44, CDH11, CDH16, CDH23, CDK6, CDON, CERS6, CFH, CGNL1, CLCN5, CLCNKB, CLDN10, CLIC4, CLIC5, CLMP, CMTM4, CMYA5, CNKSR3, CNNM2, CNOT6L, CNTNAP3B, COBL, COBLL1, COL12A1, COL14A1, COL16A1, COL1A2, COL3A1, COL4A1, COL4A2, COL5A1, COL5A2, COL6A2, COL8A1, CORO1C, CPEB3, CPEB4, CPED1, CPM, CRADD, CREB5, CRIM1, CRISPLD2, CRYBG1, CRYL1, CSRP1, CUBN, CUX1, CYFIP2, CYP3A5, CYRIB, DAAM1, DACH1, DAPK1, DCDC2, DCLK1, DCN, DDIT4, DDR2, DDX3X, DEFB1, DENND2A, DENND2B, DGKH, DHRS3, DIAPH2, DLC1, DLG2, DMD, DMGDH, DNAH14, DOCK11, DOCK4, DPP6, DPYD, DPYSL3, DSCAML1, DST, DUSP1, EBF1, EBF2, EBNA1BP2, ECHDC2, ECM2, EEF2K, EGF, EGFR, EGR1, EHBP1, EHHADH, ELN, EMP1, ENPEP, EPB41L2, EPB41L3, EPB41L5, EPS8, ERBB4, ERRFI1, ESR1, ESRRB, ESRRG, ESYT2, ETS2, ETV6, EVA1C, EXT1, EYA2, EYA4, FAAH2, FAM171A1, FARP1, FAT4, FBLN1, FBN1, FBXL7, FBXO21, FCHSD2, FER, FGD4, FGF13, FGF14, FGFR1, FGGY, FHIP1A, FHIT, FHL1, FHL2, FHOD3, FIGN, FILIP1, FILIP1L, FLNA, FLNB, FLRT2, FMN1, FMNL2, FNBP1, FNBP1L, FNDC3B, FOS, FOSB, FOSL2, FOXO1, FOXO3, FOXP2, FRAS1, FREM1, FRK, FRMD3, FRMD4B, FSTL1, FTCD, FTO, GAB2, GALNT14, GALNT18, GCNT2, GLDC, GLI2, GLIS3, GLS, GLUL, GLYAT, GNA14, GNGT1, GPAT3, GPC5, GPC6, GPHN, GPX3, GRAMD1B, GRB14, GREB1L, GRIP1, GRK5, GSN, GUCY1A2, GULP1, HIPK2, HIVEP3, HNRNPU, HPN, HS6ST2, HSD11B2, HSP90AA1, HSPH1, ICA1, IGF1, IGFBP4, IGFBP7, IL16, INPP4B, IPCEF1, IQGAP1, IQGAP2, ITGA1, ITGA11, ITGA2, ITGA9, ITGBL1, ITPKC, ITPR2, ITSN1, IVNS1ABP, JAK2, JUN, JUNB, JUND, KALRN, KANK1, KCNAB1, KCNIP4, KCNJ15, KCNJ16, KCNJ3, KCNQ1, KCNT2, KCTD1, KIAA1217, KIAA1958, KIF12, KIF13A, KIFC3, KLF9, KLHL13, KLHL29, KLHL3, KNG1, L3MBTL4, LAMA2, LAMA4, LAMC1, LDB2, LDLRAD4, LGR4, LHFPL6, LIMA1, LIMCH1, LLGL2, LMNA, LMO7, LMOD1, LNX1, LONRF1, LPAR1, LPP, LRBA, LRCH1, LRFN5, LRMDA, LRP1, LRP1B, LRP2, LSAMP, LTBP1, LTBP4, MACROD2, MAGI1, MAGI2, MAGI3, MAN1A1, MAP1B, MAP3K21, MAP3K5, MAP4, MAP7, MAST4, MBNL1, MCF2L, MECOM, MEGF6, MEIS1, MEIS2, MFAP5, MFGE8, MFHAS1, MGP, MICAL2, MID1, MIOX, MITF, MME, MOB1B, MOXD1, MPC1, MPPED2, MRC2, MRTFA, MSI2, MSRA, MSRB3, MTHFD1L, MTR, MYH10, MYH9, MYLK, MYO10, MYO1D, MYO3B, MYO6, MYOF, NAMPT, NAV2, NAV3, NBEAL1, NCAM1, NCKAP5, NCOR2, NEBL, NEDD4L, NEGR1, NELL1, NEXN, NFASC, NFE2L2, NFIA, NHSL2, NID1, NID2, NINL, NLGN1, NNMT, NOS1AP, NOTCH2, NOX4, NR2F1, NR2F2, NR3C2, NR4A1, NR6A1, NT5DC1, NTN4, NTRK3, OGDHL, OSBPL3, OSMR, OXR1, P3H2, PACRG, PAH, PAK3, PALLD, PAMR1, PAQR5, PARD3B, PARVA, PATJ, PAWR, PAX2, PAX8, PBX1, PCCA, PCDH7, PCDH9, PCLO, PCSK5, PDE10A, PDE1A, PDE3A, PDE4D, PDE4DIP, PDE5A, PDE7B, PDGFD, PDK4, PDLIM5, PDZD2, PDZRN4, PEAK1, PGCKA1, PHACTR1, PICALM, PID1, PIK3C2G, PIK3R1, PIP4K2A, PKHD1, PKP4, PLAGL1, PLCB1, PLCG2, PLCL1, PLEKHA7, PLPP1, PLPPR1, PLSCR4, PLXDC2, PPARA, PPARGC1A, PPM1L, PPP1CB, PPP1R12A, PPP1R12B, PPP1R9A, PPP2R3A, PRDM16, PRICKLE1, PRKAG2, PRKD1, PRKG1, PRKN, PRODH2, PROS1, PRRX1, PTEN, PTGER3, PTH1R, PTH2R, PTMA, PTPN3, PTPN4, PTPRJ, PTPRQ, PTPRS, RAB11FIP3, RALGPS1, RALYL, RANBP3L, RAPGEF5, RAPH1, RARRES1, RASAL2, RASSF4, RBBP8, RBFOX1, RBM47, RBMS3, RBPMS, RERG, REV3L, RFTN1, RGL3, RHOBTB3, RNF144A, RNF152, RNPC3, ROBO2, ROCK1, ROCK2, ROR1, RORA, RP1, RSPO3, RTN4, RUNX1T1, SAMD12, SAMD4A, SAMD5, SAMHD1, SAT1, SCD5, SCIN, SCN2A, SDC2, SEC24D, SGPP2, SH3RF1, SHANK2, SHROOM3, SIM1, SIPA1L3, SKAP1, SLC12A1, SLC12A3, SLC13A1, SLC13A3, SLC16A10, SLC16A12, SLC16A9, SLC17A1, SLC1A1, SLC22A23, SLC22A3, SLC22A6, SLC26A7, SLC2A3, SLC2A9, SLC38A2, SLC3A1, SLC4A4, SLC5A12, SLC6A13, SLC7A2, SLC8A1, SLIT3, SMG6, SMOC2, SNED1, SNX29, SORBS1, SORBS2, SORCS1, SORCS2, SOX5, SOX6, SPARCL1, SPSB1, SPTBN1, SRSF11, SSBP2, SSBP3, ST8SIA1, STK17B, STK32B, STPG2, STRBP, STT3B, SUGCT, SULF1, SULT1C2, SVEP1, SYNE2, SYNPO2, SYT1, TACC1, TAGLN, TBC1D4, TBC1D9, TCF7L1, TENM2, TENT5A, TFCP2L1, THBS1, THRB, THSD4, TIMP3, TINAG, TJP1, TMEM131L, TMEM245, TMEM52B, TMEM72, TMPRSS2, TMSB4X, TMTC1, TMTC2, TNXB, TOX, TOX3, TPD52, TPM1, TPM4, TPRG1, TRABD2B, TRAPPC9, TRERF1, TRHDE, TRIM22, TRPC1, TRPM3, TRPM7, TRPS1, TSC22D1, TSC22D3, TSGA10, TSHZ2, TSPAN9, TTC28, UACA, UAP1, UBC, UBE2E2, UGT8, UMOD, USP53, UST, UTRN, UTY, VAV3, VCL, VEPH1, VIM, VIPR2, VMP1, WDFY2, WDR72, WLS, WNK1, WNK4, WNT9A, WWC1, XKR6, XYLT1, ZBTB16, ZBTB46, ZBTB7C, ZEB1, ZEB2, ZFAND5, ZFHX4, ZFP36, ZFP36L1, ZFPM2, ZHX3, ZNF385D

Column: 41467_2021_22368_MOESM4_ESM.xlsx-LEUK-Differentially_expressed_genes_in_LEUK
Caption: snRNA-seq and snATAC-seq were performed on five healthy adult kidney samples (Fig. **1**)  Supplementary Data 1
Genes (794): AASS, ABCA10, ABCA5, ABLIM1, ABR, ABTB2, ACACB, ACSL1, ACSM2A, ACSM2B, ACSS3, ADAM28, ADAMTS16, ADAMTS9, ADGRE5, ADGRL2, AFDN, AFM, AGAP1, AGBL4, AGTPBP1, AHCYL2, AHI1, AIG1, AK3, AKAP13, AKNA, ALCAM, ALDH1L1, ALOX5, ANK2, ANK3, ANKRD11, ANKRD26, ANKRD44, ANKS1A, ANO10, AOAH, AOPEP, APAF1, APBB1IP, APBB2, APP, ARAP2, ARHGAP15, ARHGAP25, ARHGAP26, ARHGAP29, ARHGAP6, ARHGEF1, ARHGEF12, ARHGEF28, ARHGEF38, ARL15, ARMCX4, ARNT2, ARPC2, ARRDC3, ASAP1, ASAP2, ASS1, ASTN2, ATF6, ATG7, ATM, ATP1A1, ATP1B1, ATP6V0A4, ATP8B4, ATXN1, B2M, BACE2, BACH1, BBOX1, BCL2, BCL2L1, BICC1, BICDL1, BIN2, BMPR1B, BTG1, C5AR1, CA10, CA12, CACHD1, CACNA1D, CACNA2D1, CACNA2D3, CACNB2, CACNB4, CADM1, CADPS2, CAMK1D, CAMTA1, CAPZB, CARD11, CASK, CASR, CBL, CCDC148, CCDC178, CCDC198, CCDC30, CCDC88C, CCND3, CCNH, CCNY, CCSER1, CD163, CD2AP, CD44, CD53, CD55, CD58, CD74, CD96, CDC14B, CDC42BPA, CDC42SE2, CDK14, CDKL1, CECR2, CELF2, CEMIP2, CEP170, CEP85L, CERS6, CFLAR, CGNL1, CHD9, CHST11, CHST15, CIITA, CLCN5, CLCNKB, CLDN10, CLEC2D, CLMN, CMIP, CMTM4, CMTM7, CMYA5, CNKSR3, CNNM2, CNTN4, CNTNAP3B, CNTRL, COBL, COBLL1, COL18A1, COL4A2, COL4A3, COL4A4, COL4A5, COMMD10, CPEB2, CPEB3, CPEB4, CPM, CRADD, CRIM1, CRPPA, CRYL1, CSF2RA, CSGALNACT1, CSTPP1, CTDSPL, CTSB, CTSS, CUBN, CYB5R4, CYFIP2, CYP3A5, CYRIA, CYRIB, CYTH1, CYTIP, DACH1, DAPK1, DCDC2, DDAH1, DDX5, DEFB1, DENND3, DEPTOR, DGKD, DIP2C, DISC1, DLG2, DNAH14, DNAH7, DNAJC5, DNM3, DOCK1, DOCK10, DOCK11, DOCK2, DOCK4, DOCK5, DOCK8, DPH6, DPP6, DPY19L2, DPYD, DSCAML1, DYNC2H1, ECHDC2, EFHD1, EFNA5, EGF, EGFR, EHBP1, ELMO1, ENOSF1, ENOX1, ENPEP, ENTPD1, EPB41L3, EPB41L4A, EPB41L5, EPC1, EPS8L2, ERBB4, ERRFI1, ESRRB, ESRRG, ETS1, ETS2, ETV6, EVL, FAM117B, FAM171A1, FARP1, FAT1, FBXL17, FBXO21, FCGR2A, FCHSD2, FERMT2, FGF13, FGR, FHIP1A, FHIT, FHOD3, FKBP5, FLI1, FLNB, FMN1, FMNL2, FNBP1, FNBP1L, FOS, FOXN3, FOXP1, FRAS1, FREM1, FRK, FRMD3, FRMD4A, FTCD, FTH1, FYB1, FYN, GAB2, GALNT14, GALNT18, GALNT2, GAREM1, GAS7, GCNT2, GHR, GLIS3, GLYAT, GNA13, GNAQ, GNB1, GNG2, GNGT1, GPAT3, GPC5, GPC6, GPHN, GPX3, GRAMD1B, GRAMD2B, GRB10, GRB14, GRIP1, GRK3, GTF2IRD1, GULP1, HCLS1, HDAC9, HERPUD1, HIP1, HIP1R, HLA-DPB1, HLA-DQB1, HLA-DRA, HLA-DRB1, HOXB3, HPN, HS6ST2, HSD11B2, ICA1, IFI16, IFT88, IGF1R, IGF2BP2, IGFBP7, IKZF1, IL10RA, IMMP2L, INPP4A, INPP5D, IQGAP2, IRAK3, ITGA2, ITGA4, ITGAL, ITPR1, ITSN1, ITSN2, IVNS1ABP, JAK1, JAK2, JARID2, JAZF1, JDP2, KANK1, KANSL1L, KAT6A, KAZN, KCNAB2, KCNIP4, KCNJ15, KCNJ16, KCNJ3, KCTD1, KIAA0232, KIAA1217, KIAA1671, KIF12, KIFC3, KLHL13, KLHL3, KMT2C, KNG1, KYNU, LAMB1, LAPTM5, LARGE1, LCP1, LCP2, LDLRAD4, LGR4, LIFR, LIMCH1, LIMD1, LLGL2, LMO7, LNX1, LRBA, LRCH1, LRMDA, LRP1B, LRP2, LRP6, LRRFIP1, LRRFIP2, LYN, LYST, MACROD2, MAGED1, MAGI1, MAGI2, MAGI3, MAN1A1, MAN2A1, MANBA, MAP2K1, MAP3K13, MAP3K8, MAP7, MAPK1, MAPK10, MAPK8, MARCHF1, MAST4, MAT2A, MBNL1, MBOAT2, MBP, MCF2L, MCTP1, MDM2, ME3, MECOM, MEF2A, MEF2C, MFHAS1, MGAT5, MIA2, MICAL3, MIOX, MITF, MME, MPPED2, MRPS6, MRTFB, MS4A6A, MSI2, MTR, MTSS1, MTUS1, MYCBP2, MYH9, MYO10, MYO1B, MYO1E, MYO1F, MYO3B, MYO5A, MYO6, MYO9B, NAALADL2, NAMPT, NBEA, NBEAL1, NCK2, NCKAP1, NCKAP1L, NCKAP5, NCOA2, NDRG1, NEBL, NEDD4L, NEDD9, NELL1, NFE2L2, NFIB, NFKB1, NHS, NIN, NINL, NLGN1, NLK, NLRC5, NLRP1, NMD3, NOS1AP, NOX4, NR3C2, NR4A1, NTN4, OPHN1, OSBPL10, OXR1, P3H2, PACRG, PACS1, PAG1, PAH, PALD1, PAQR5, PARD3, PARD3B, PARP14, PARP4, PARP8, PARVG, PATJ, PAWR, PAX2, PAX8, PBX1, PCCA, PCDH9, PCLO, PDE10A, PDE1A, PDE3B, PDE4D, PDE7B, PDZD2, PDZRN3, PELI1, PFKFB3, PGCKA1, PHACTR1, PHACTR2, PHLDB2, PICALM, PID1, PIK3C2A, PIK3C2G, PIK3R1, PIK3R5, PIP4K2A, PITPNC1, PKHD1, PKP4, PLCB1, PLCB4, PLCL1, PLEKHA5, PLEKHA7, PLPP1, PLPPR1, PLXDC2, PLXNB1, POU2F2, PPARA, PPARGC1A, PPFIBP1, PPP1R9A, PPP2R3A, PPP2R5C, PRDM16, PREX1, PRICKLE2, PRKAA2, PRKCB, PRKCE, PRKCH, PRKD1, PRKG1, PRLR, PRODH2, PTEN, PTGER3, PTGR1, PTH1R, PTH2R, PTK2, PTK2B, PTPN1, PTPN13, PTPN14, PTPN3, PTPN4, PTPRC, PTPRD, PTPRE, PTPRG, PTPRJ, PTPRK, PTPRM, QKI, RAB11FIP3, RAB31, RAI14, RALGPS1, RALYL, RANBP3L, RAP1A, RAP1B, RAP1GAP2, RAPGEF1, RAPGEF2, RASA2, RASA3, RASAL2, RASSF3, RBBP8, RBFOX1, RBPJ, RBPMS, RCSD1, RERG, RESF1, RGS1, RHOA, RHOBTB3, RIN3, RIPOR2, RNF130, RNF144B, RNF149, RNF150, RNF152, RNF180, RNF213, RNPC3, ROCK1, RORA, RP1, RPS6KA3, RTN1, RUNX1, RUNX2, SAMD12, SAMD4A, SAMD5, SAMHD1, SAMSN1, SARAF, SAT1, SCIN, SCLT1, SCMH1, SCN2A, SCNN1A, SDK1, SEL1L3, SEMA6D, SEPTIN11, SERINC5, SERPINB9, SETBP1, SETX, SFMBT2, SGIP1, SGK1, SGPP2, SH3BGRL, SH3BP5, SH3D19, SH3KBP1, SH3RF1, SH3YL1, SHANK2, SHROOM3, SHROOM4, SIK2, SIM1, SIPA1L1, SLA, SLC11A1, SLC12A1, SLC12A3, SLC13A1, SLC13A3, SLC16A12, SLC16A9, SLC17A1, SLC1A1, SLC1A3, SLC22A6, SLC25A16, SLC2A9, SLC39A11, SLC3A1, SLC4A4, SLC5A12, SLC6A13, SLC8A1, SLC9A9, SLCO3A1, SLIT2, SMAP2, SMCHD1, SORBS2, SORCS1, SOX5, SOX6, SP100, SPG11, SPIDR, SPIRE1, SPTBN1, SPTLC2, SRGAP1, SRGAP2, SRGAP2B, SRGAP2C, SRGN, SSH2, ST3GAL1, ST6GAL1, ST7, STAG1, STAT4, STIM1, STK10, STK17B, STK32B, STK33, STK4, STOX2, STPG2, STRBP, STXBP4, SUGCT, SULT1C2, SUSD6, SVIL, SYAP1, SYK, SYNE2, SYTL3, TACC1, TACC2, TAF1, TANC1, TANC2, TANK, TAOK3, TBC1D19, TBC1D22A, TBC1D4, TBC1D5, TBC1D8, TBXAS1, TCIRG1, TEAD1, TFCP2L1, TFDP2, TGFBR2, THRB, THSD4, THSD7A, TINAG, TJP1, TLE4, TLN2, TLR2, TMEM117, TMEM131L, TMEM232, TMEM52B, TMPRSS2, TNFAIP2, TNFAIP8, TNFRSF1B, TNIK, TNRC6A, TNRC6B, TNS1, TOM1L1, TOM1L2, TOP6BL, TOX3, TPK1, TRABD2B, TRAF3, TRERF1, TRHDE, TRIM2, TRIM22, TRPM3, TRPM7, TSC22D1, TSC22D2, TSGA10, TSPAN14, TSPAN9, TTC28, TTC39C, TUT7, TXNIP, UACA, UGT2B7, UGT8, ULK4, UMOD, UNC13B, USP15, USP3, USP4, UTRN, VMP1, VOPP1, VPS13C, VPS53, VPS8, VSIR, WAC, WASF2, WDFY3, WDR72, WIPF1, WNK1, WNK4, WWC1, WWC2, WWTR1, XRN1, XYLT1, YAP1, ZBTB20, ZC3HAV1, ZEB2, ZFAND3, ZFP36, ZFP36L2, ZHX3, ZNF385B, ZNF385D, ZNF608, ZNF704, ZNF710, ZNF91, ZNRF3

Column: 41467_2021_22368_MOESM7_ESM.xlsx-mrna_ALLCELLS-gene
Caption: mitigate mapping bias. We first aggregated all cells into a “pseudo-bulk” dataset and analyzed **4**  Supplementary Data 4
Genes (381): ACAA1, ACACB, ACADS, ACOT11, ACSF2, ACSM2A, ACSM2B, ACTN4, ACTR3C, ACYP2, ADGRL2, AGPAT3, AKAP9, ALDH4A1, ALDOB, ALG11, AMN, ANGEL1, ANKH, ANKRD36, ANKRD36C, AP2A2, ARHGAP24, ARHGAP8, ARID4A, ARIH1, ARRDC4, ASAP2, ASMTL, ASPA, ATG4B, ATP1B3, ATP6V1B1, BDP1, BHMT, BHMT2, BICRA, BLTP1, CA12, CAPZA1, CATSPER3, CCDC106, CCDC146, CCDC50, CD151, CDC42BPB, CDHR5, CDK10, CDK18, CDKL1, CFAP410, CFLAR, CGNL1, CHDH, CHFR, CHL1, CHMP1A, CLCNKA, CLCNKB, CLDN12, CMYA5, CNDP2, CNTNAP3, CNTNAP3B, COBLL1, COL18A1, COL27A1, COL4A2, COL4A3, COL6A1, COX11, CPEB3, CRLF3, CSMD1, CYFIP2, D2HGDH, DGLUCY, DIPK1B, DLEC1, DLST, DMGDH, DMRT2, DNASE1, DOT1L, DPEP1, DRC4, DTWD1, DUSP16, DYNC2H1, EFCAB7, EGF, EGFL7, EIF3L, EIF5, EML4, EPS8L2, ERBB2, ESR2, FAHD1, FAM20C, FAN1, FARP1, FASTKD2, FBXO25, FGD4, FGGY, FHIP1A, FKBP9, FMC1, FMC1-LUC7L2, FN3K, FRG1, FRMD3, FSIP2, FTCD, FUS, FXYD2, FXYD6-FXYD2, GAA, GAD1, GAN, GCNT2, GCOM1, GDF15, GET4, GGH, GGT1, GLRX, GNPAT, GNPTAB, GPAT3, GPATCH2L, GPR132, GPR155, GPX3, GPX4, GTF2I, GTPBP10, GZF1, HEXIM1, HLA-A, HLA-C, HNRNPA1, HOXB3, HOXB5, HOXD10, HOXD11, HOXD3, HOXD4, HPN, HSD17B12, HSD17B7, HSP90B1, IFITM2, INF2, IRF3, ITGA2, ITGA3, ITGA6, ITGB3BP, JKAMP, KANK1, KCNJ15, KLF6, KNG1, LEPR, LEPROT, LLGL2, LRRC47, LUC7L2, MATR3, MAVS, MCF2L, MDM2, MDM4, MGME1, MIA2, MICA, MIOX, MON2, MPHOSPH10, MPPE1, MRI1, MRPL48, MRPL52, MRPS6, MSI2, MST1, MTG1, MTMR10, MTR, MUC20, MUC6, MYH9, MYO15B, NAV2, NBPF12, NBPF26, NELFCD, NKTR, NME6, NNT, NOP58, NPEPL1, NPEPPS, NPIPA1, NQO2, NR4A1, NSD1, NUP155, OGDH, OVOL2, OXR1, PABPC1L, PAQR5, PARG, PATJ, PAX2, PCBD2, PCDHGA1, PCDHGA2, PCDHGA3, PCDHGA4, PCDHGA5, PCDHGA6, PCDHGA7, PCDHGA8, PCDHGB1, PCDHGB2, PCDHGB3, PCDHGB4, PCK1, PCM1, PCMTD2, PDXDC1, PDXK, PEBP1, PHACTR1, PHC3, PHLDB1, PHLDB2, PIGQ, PIK3R1, PKHD1, PLCG2, PNPLA2, POLR2J3, POLR2L, POM121, POMZP3, PPARA, PPFIBP1, PPIL2, PPP2R3A, PPP6R2, PRH1, PRICKLE4, PRKAB1, PRKAR1A, PRP4K, PRR4, PRR5-ARHGAP8, PRRC2C, PTGR1, RAB3IP, RABEP1, RCE1, REL, RESF1, RFLNA, RHBG, RHEX, RHOBTB3, RNF111, RNF4, RP1, RPP14, SACK1B, SCIN, SCO2, SDCCAG8, SDHA, SERPINA4, SERPINA5, SH3BP2, SHLD2, SHOC1, SLC12A3, SLC19A1, SLC25A10, SLC25A36, SLC34A3, SLC3A1, SLC5A12, SLC5A3, SLC60A2, SMARCAD1, SNRNP48, SNRNP70, SPATA22, SPECC1, SPIN1, SPRN, SRSF6, SSR3, STK24, STON1, STON1-GTF2A1L, STX16, STXBP2, SULT1C2, SUMO4, SUN1, SWT1, SYNE2, SYNJ2BP, SYNJ2BP-COX16, SYT10, SZT2, TAB2, TACC1, TACR1, TARS3, TAS2R14, TBC1D7, TBX2, TDG, THUMPD3, TIMM21, TLE4, TMEM259, TMEM51, TOMM6, TOP6BL, TRABD, TRAP1, TRAPPC2B, TREH, TRIM73, TRMU, TRPC4AP, TTC3, TUBG2, UGT1A10, UGT1A3, UGT1A4, UGT1A5, UGT1A6, UGT1A7, UGT1A8, UGT1A9, ULK1, UPK3BL1, USF2, USP24, USP45, UTP14C, VARS2, VEGFA, WASHC1, WDR72, WDR73, WNK1, YBX3, YIPF4, ZC3H11A, ZFAND5, ZNF138, ZNF254, ZNF302, ZNF320, ZNF493, ZNF547, ZNF580, ZNF581, ZNF605, ZNF606, ZNF664, ZNF701, ZNF808, ZNF83

Column: 41467_2021_22368_MOESM7_ESM.xlsx-mrna_DCTPC-gene
Caption: mitigate mapping bias. We first aggregated all cells into a “pseudo-bulk” dataset and analyzed **4**  Supplementary Data 4
Genes (69): ACOT11, AKAP9, ALG11, ANKRD36, ARHGAP8, ATP1B3, ATP6V1B1, BHMT2, CCDC106, CFLAR, CHFR, CLCNKA, CLCNKB, DMGDH, EGF, EPS8L2, FTCD, FXYD2, FXYD6-FXYD2, GDF15, GPAT3, GPR132, HLA-C, HNRNPA1, HOXB3, HOXD3, HOXD4, HSD17B12, KNG1, LUC7L2, MATR3, MICA, MPHOSPH10, MRPS6, MST1, NME6, NNT, PIGQ, POLR2J3, PPP6R2, PRR5-ARHGAP8, PTGR1, RCE1, RFLNA, RHBG, RPP14, SACK1B, SCIN, SLC12A3, SLC25A36, SLC5A3, SNRNP70, SPECC1, STON1, STON1-GTF2A1L, SUMO4, TAB2, TMEM259, TOP6BL, UPK3BL1, UTP14C, WASHC1, ZC3H11A, ZNF580, ZNF581, ZNF605, ZNF664, ZNF701, ZNF808

Column: 41467_2021_22368_MOESM7_ESM.xlsx-mrna_LOH-gene
Caption: mitigate mapping bias. We first aggregated all cells into a “pseudo-bulk” dataset and analyzed **4**  Supplementary Data 4
Genes (28): ATP6V1B1, CA12, CFLAR, CLCNKA, CLCNKB, COL18A1, COL4A3, EGF, FXYD2, FXYD6-FXYD2, GPR132, HOXD3, HOXD4, KNG1, LEPR, LEPROT, LLGL2, LUC7L2, MICA, NME6, NNT, RHOBTB3, SERPINA4, SERPINA5, SLC19A1, STON1, STON1-GTF2A1L, UPK3BL1

Column: 41467_2021_22368_MOESM7_ESM.xlsx-mrna_PT-gene
Caption: mitigate mapping bias. We first aggregated all cells into a “pseudo-bulk” dataset and analyzed **4**  Supplementary Data 4
Genes (70): ACAA1, ACSF2, ACSM2A, ACSM2B, ACTN4, AKAP9, ALDH4A1, ALDOB, AMN, ANKRD36, ASPA, BHMT, BHMT2, CDHR5, CFLAR, COBLL1, COL18A1, D2HGDH, DLEC1, DMGDH, DPEP1, FAHD1, FAM20C, FARP1, FTCD, FXYD2, FXYD6-FXYD2, GET4, GPX3, GPX4, HOXD3, HOXD4, HPN, IRF3, KCNJ15, LEPR, LEPROT, LLGL2, MIA2, MICA, MIOX, MTG1, NME6, NPIPA1, PATJ, PCK1, PPP6R2, PRP4K, RHEX, SLC19A1, SLC25A10, SLC34A3, SLC5A12, SNRNP70, SPATA22, STK24, STON1, STON1-GTF2A1L, SUN1, TMEM259, UGT1A10, UGT1A3, UGT1A4, UGT1A5, UGT1A6, UGT1A7, UGT1A8, UGT1A9, UPK3BL1, WASHC1
